Paper: PMC11647942
Gene lists read by software from the paper's tables and supplementary files (Rummagene). Names were converted to human gene symbols, whatever the organism studied; row order is not kept.

Column: 00192-2024.nxml-TABLE_2-Protein_name
Genes (5): C3, SERPINA1, SERPINA6, SERPINC1, SERPIND1
